Source: Rummagene, which extracts columns of genes from supplementary tables. Genes are given as human symbols even where the study used another organism, and not in the table's order.

Genes (13): PCDHA12, PCDHA6, PCDHA8, PCDHB10, PCDHB14, PCDHB16, PCDHB2, PCDHB3, PCDHB4, PCDHB8, PCDHGA8, PCDHGB1, PCDHGB7
Column: 12263_2015_Article_465.nxml--PCDH_gene
Caption: Table **2**  Detailed overview of OR genes with damaging missense variants on chromosome 1q1q23OR10K2OR10T2OR10Z11q44OR2G2OR2G3OR2M3OR2M5OR2T11OR2T2OR2T3OR2T6OR2T34OR14C36OR14I1

Genes (14): OR10K2, OR10T2, OR10Z1, OR14C36, OR14I1, OR2G2, OR2G3, OR2M3, OR2M5, OR2T11, OR2T2, OR2T3, OR2T34, OR2T6
Column: 12263_2015_Article_465.nxml--Locus
Caption: Table **2**  Detailed overview of OR genes with damaging missense variants on chromosome 1q1q23OR10K2OR10T2OR10Z11q44OR2G2OR2G3OR2M3OR2M5OR2T11OR2T2OR2T3OR2T6OR2T34OR14C36OR14I1

Genes (81): AOC3, ARHGAP26, ARTN, ATP13A1, B9D2, BCAP29, CCDC57, CCN4, CDK16, CERT1, CLDN14, CLN6, COA1, COBLL1, CPE, CSF2RA, DOP1B, DTX3, EFCAB14, ENC1, FARP1, FBXO9, FECH, FGFR2, GABBR2, GABRB3, GRK2, GRK6, H3-3A, H3-3B, HFE, IFT88, IGF2R, IMPACT, INSR, ITFG1, ITPR2, JRK, LAMA5, LYPLA1, MAB21L2, MAPK13, MINK1, MLLT10, MUC5AC, MUC5B, NCDN, NPTX1, NRXN3, NTRK3, OASL, OBSL1, PATZ1, PDK3, PDX1, PGAP1, PGGHG, PHLDA1, PIK3R1, PLEKHA5, PRPF31, PTPN21, RAPGEF1, RGS4, RORA, SCARB2, SEMA6D, SMG7, SNCA, SPTBN1, STK24, SYN1, TAF15, TAS2R4, TFCP2L1, TGFB1I1, TLX2, TMEM9B, TNIK, TRIO, TYRO3
Column: 12263_2015_465_MOESM1_ESM.xlsx-Sheet1-Coexpression_gene_set
Caption: List of genes coexpressed with PCDH gene clusters. Microarray analysis results stored in public databases were analyzed for genes showing coexpression with the different PCDH gene clusters (XLSX 13 kb)

Genes (68): ADGRL1, AGRN, AP1G1, APLP1, BBX, CD24, CDON, CDT1, CHST1, DENND2A, ECEL1, EFS, EGFR, EIF4EBP1, ELOVL2, FHIP2B, GGA3, GULP1, H2AC17, H4C1, H4C11, H4C12, H4C13, H4C14, H4C15, H4C16, H4C2, H4C3, H4C4, H4C5, H4C6, H4C8, H4C9, HOXD3, HOXD4, HYDIN, MDC1, MRTFB, MSH5, NCAPD3, NFIB, NFRKB, NT5DC2, PDE4D, PHC1, PIM1, PPARD, PPM1E, PRKX, PRRC2A, QRSL1, RANBP10, RCL1, RSAD2, SAPCD1, SOX4, SUV39H2, TENM4, TET3, TMEM131L, TMSB15A, TMSB15B, TP53I3, ZBTB40, ZNF274, ZNF282, ZNF43, ZNF85
Column: 12263_2015_465_MOESM1_ESM.xlsx-Sheet1-Unnamed_3

Genes (65): ALG14, ASTN1, ATAT1, ATP8B2, BCHE, BDH2, BOP1, CERK, CNN3, COL8A1, CPT1A, CUL3, CYP27A1, DORIP1, ENPP1, FABP7, FNBP1, GBF1, GFRA3, GMEB1, GNG12, IFIT3, ING1, INTS6L, KCNA6, KIF1A, KLHL13, LETM2, LPP, MCRIP1, MEF2C, MMP16, MRPL35, MYO10, MYO1H, MYO9A, NAP1L2, NDUFA7, NTM, PARP12, PDE8A, PMPCB, PPBP, PRKAR1A, PRKCH, RALGPS1, RTN1, S100A3, SGTB, SLC24A3, SYT5, TAF9B, TBCCD1, TCF7L2, TGFB2, THBS2, TMEM170A, TMEM8B, TSKU, VPS13B, ZDHHC14, ZFP30, ZFPM2, ZMYND8, ZNF175
Column: 12263_2015_465_MOESM1_ESM.xlsx-Sheet1-Unnamed_6

Paper: PMC4420755
